Source: Rummagene, which extracts columns of genes from supplementary tables. Genes are given as human symbols even where the study used another organism, and not in the table's order.

Genes (230): ABL2, AXL, BLK, BMPR1A, BMX, BRSK1, BRSK2, BTK, BUB1B, CAMK1D, CAMK2A, CAMK2B, CAMK2D, CAMK2G, CAMK4, CAMKK1, CAMKK2, CDC42BPA, CDC42BPB, CHEK1, CHEK2, CHUK, CLK1, CLK2, CLK3, CLK4, CSK, DAPK1, DAPK2, DAPK3, DCLK2, DMPK, DSTYK, DYRK1A, DYRK1B, DYRK2, DYRK3, DYRK4, EEF2K, EIF2AK1, EIF2AK2, EIF2AK3, EPHA1, EPHA2, EPHA3, EPHA4, EPHA5, EPHA6, EPHA7, EPHA8, EPHB1, EPHB2, EPHB3, EPHB4, ERBB2, ERBB4, FER, FES, FGR, FRK, GRK2, GRK3, GRK4, GRK5, GRK6, GRK7, HASPIN, HCK, HIPK1, HIPK2, HIPK3, HIPK4, IKBKB, IKBKE, IRAK1, ITK, JAK2, JAK3, LCK, LIMK1, LIMK2, LTK, LYN, MAP2K2, MAP2K4, MAP2K5, MAP2K7, MAP3K1, MAP3K10, MAP3K11, MAP3K2, MAP3K20, MAP3K21, MAP3K3, MAP3K5, MAP3K9, MAP4K2, MAP4K4, MAP4K5, MAPK1, MAPK10, MAPK15, MAPK3, MAPK7, MAPK8, MAPK9, MAPKAPK2, MAPKAPK3, MAPKAPK5, MARK1, MARK2, MARK3, MARK4, MATK, MELK, MERTK, MINK1, MKNK1, MKNK2, MST1, MST1R, MUSK, MYLK, MYLK2, MYLK3, NEK1, NEK11, NEK2, NEK3, NEK4, NEK6, NEK7, NEK9, NLK, NUAK1, NUAK2, PAK1, PAK2, PAK3, PAK4, PAK5, PAK6, PASK, PBK, PDGFRB, PDK1, PHKG1, PHKG2, PI4K2A, PI4K2B, PI4KB, PIK3C2A, PIK3C2B, PIK3C2G, PIK3C3, PIK3CG, PIM1, PIM2, PIM3, PIP5K1A, PIP5K1C, PKMYT1, PKN2, PKN3, PLK1, PLK2, PLK3, PLK4, PRKCA, PRKCG, PRKD2, PRKG1, PRKG2, PRKX, PTK2B, PTK6, RIPK2, ROCK1, ROCK2, ROS1, RPS6KA1, RPS6KA2, RPS6KA3, RPS6KA4, RPS6KA5, RPS6KA6, RPS6KB1, RPS6KB2, SGK1, SGK2, SGK3, SIK1, SIK2, SIK3, SLK, SRMS, SRPK1, SRPK2, SRPK3, STK16, STK17A, STK24, STK25, STK26, STK3, STK33, STK39, TAOK2, TAOK3, TBK1, TEC, TLK1, TLK2, TNK1, TNK2, TSSK1B, TSSK2, TTBK1, TTBK2, TTK, TXK, TYK2, TYRO3, VRK1, VRK2, WEE1, WNK1, WNK2, WNK3, ZAP70
Column: FSB2-39-e70431-s001.docx-0-2; FSB2-39-e70431-s001.docx-0-3

Paper: PMC11869804
